Source: Rummagene, which extracts columns of genes from supplementary tables. Genes are given as human symbols even where the study used another organism, and not in the table's order.

Genes (22): SUPT20H PLAC8 POLR3H CNOT11 CDK5RAP1 POLR3E C6 C4A C7 NUCLEOLIN C2 C5 CD82 C9 TBL1XR1 C12orf57 BBS9 CKLF POLR3F POLR3G MIEN1 C3
Column: sj-docx-1-map-10.1177_27550834231170075.docx-5-
Caption: sj-docx-1-map-10.1177_27550834231170075 – Supplemental material for Risk control drives risk assessment and risk review: A cause and effect model of pharmaceutical drug recall on patient safety  Click here for additional data file

Paper: PMC10184228
